Gene lists read by software from the paper's tables and supplementary files (Rummagene). Names were converted to human gene symbols, whatever the organism studied; row order is not kept.

Genes (6): IL1B, IL17A, TREM1, TNF, IL13, CCL5
Column: BPA-29-513-s004.xlsx-Blatt1-Upstream_Regulator
Caption: to the cytokine family with TNF showing highest significant activation levels in GAMs (Table **S3**)  Table S3. Ingenuity pathway analysis reveals upstream regulators of GAM polarization. Ingenuity pathway analyses reveals top 10 upstream regulators leading to the particular gene expression phenotype in GAMs in comparison to normal WM microglia. An upstream regulator can deemed significant if associated P‐value of overlap is less than 1E‐02. Furthermore, it is considered as activated if associated z‐score is greater than 2 (or alternatively inhibited is z‐score is less than −2)  Click here for additional data file

Paper: PMC6849857
